Gene lists read by software from the paper's tables and supplementary files (Rummagene). Names were converted to human gene symbols, whatever the organism studied; row order is not kept.

Genes (31): ARHGAP35, BRSK2, BRWD3, CILK1, DLST, EFHD2, EIF2AK1, FKBP8, HECTD2, KBTBD11, KCNH2, KDM1A, NF1, OCIAD1, PCDH19, PCNT, PINK1, RAB13, RAB1A, RAB8A, RAB8B, RBM5, RHOT2, RPS27A, SLC12A4, SLC27A3, SLC7A3, TENM1, TMEM51, ZNF382, ZNF736
Column: EMBJ-34-2840-s004.xlsx-Table_EV2_Up-regulated_sites-Gene
Caption: (Fig 2A, Appendix Fig S3A), 34 phosphosites increased significantly (P < 0.05, > 3‐fold) (**Table EV2**)  Table EV2  Click here for additional data file

Genes (7): APPL1, DACT3, PDE9A, RANBP2, RFTN1, SEC63, USP47
Column: EMBJ-34-2840-s005.xlsx-Table_EV3_Down-regulated_sites-Gene
Caption: and B and 7 phosphosites decreased significantly (WT/KI; H/M)) (P < 0.05, < 0.33‐fold) (**Table EV3**)  Table EV3  Click here for additional data file

Paper: PMC4654935
